Paper: PMC3655783
Gene lists read by software from the paper's tables and supplementary files (Rummagene). Names were converted to human gene symbols, whatever the organism studied; row order is not kept.

Column: v1.xml-Table_1-Spot
Genes (6): BAG6, C6orf47, CLIC1, GPANK1, MSH5, PRB3
